Paper: PMC4260671
Gene lists read by software from the paper's tables and supplementary files (Rummagene). Names were converted to human gene symbols, whatever the organism studied; row order is not kept.

Column: mec0023-1124.nxml--Locus
Caption: We sequenced the complete mitochondrial genomes of 29 Drosophila yakuba (**1**)  Polymorphism data summaryATPase 6sanATPase 8COICOIICOIIIcyt_bND1ND2ND3ND4ND4LND5ND6Total codingTotal noncoding
Genes (10): MT-CO1, MT-CO2, MT-CO3, MT-ND1, MT-ND2, MT-ND3, MT-ND4, MT-ND4L, MT-ND5, MT-ND6
